Paper: PMC13805726
Gene lists read by software from the paper's tables and supplementary files (Rummagene). Names were converted to human gene symbols, whatever the organism studied; row order is not kept.

Column: v1.xml-Table_2-Gene
Genes (9): BRAF, TP53, CDKN2A, KRAS, PIK3CA, SOX2, NOTCH1, EGFR, ALK
